Paper: PMC3148714
Source: Rummagene, which extracts columns of genes from supplementary tables. Genes are given as human symbols even where the study used another organism, and not in the table's order.

Column: fpsyg-02-00180.nxml--Unnamed_0; fpsyg-02-00180.nxml--Factor
Caption: Abbreviations and descriptions of the acoustic parameters with high factor loadingsF1F2F3F4F5F6F7F8F9F10F11F12F13
Genes (10): F8 F10 ATP5PF F11 F9 F12 F3 F7 F5 F2
